Paper: PMC6567458
Source: Rummagene, which extracts columns of genes from supplementary tables. Genes are given as human symbols even where the study used another organism, and not in the table's order.

Column: 12864_2019_5880_MOESM2_ESM.xlsx-Sheet1-Unnamed_0
Caption: instructions. Primers were designed using pyrosequencing assay design software and listed in Additional file **2**  Primers sequence for pyrosequence and qPCR (XLSX 14 kb)
Genes (8): IPO13 SLC67A1 SPTB EHD3 COMMD6 NUDT7 CABP2 TEDC2

Column: 12864_2019_5880_MOESM8_ESM.xlsx-Sheet1-Unnamed_7
Caption: methylation analysis between Pietrain breeds revealed a total of 1060 CpG sites (Additional file **8**)  CpG sites significant at FDR < 5% and different in methylation level > 25% between PiNN and PiPP (XLSX 89 kb)
Genes (29): RGS12 PRKCG TNRC18 RASGRF1 TMEM41B MELTF COTL1 TPT1 C2CD3 WDR45B GTF2IRD1 CDH1 ARSB NSUN2 DRC3 TUBB4A MXRA8 PCOLCE TAF3 TRMT44 ARHGEF17 GTF3C1 SIPA1L3 ZNF394 TRAPPC4 MTCL2 ENDOV GPRIN1 SDHB

Column: 12864_2019_5880_MOESM8_ESM.xlsx-Sheet1-Unnamed_8
Genes (182): MTMR12 ARHGEF10 IGFBP1 VSTM2B FARS2 PRKN CTTN ARSB TIAM2 DNAAF1 IFT88 SFMBT2 FSTL4 MAD1L1 SDK2 ITPR3 ARHGAP22 TUBGCP3 CACNB2 NRG4 MICU1 TRAPPC6A ST3GAL3 LACTB2 BMPER ENOX1 PRIM2 MTSS1 PPFIBP2 DNAH11 SLC47A2 TCOF1 WAPL NRG2 ADA2 EVL CLDN19 PCBP3 A1BG SSBP4 RETREG3 SPATA20 RPTOR TRRAP MAP3K4 ZNRF1 LRSAM1 PAIP2 SLC16A1 EHD3 AGO2 SLC38A10 EBF2 ATPSCKMT C16orf89 EDN2 KCNH6 CHST15 PEPD TOP1MT OVCH2 PDXK SHANK2 P3H1 ANTXR2 SDHA ACTR3B SIPA1L3 DHX34 BRINP3 MIPEP RHBDD1 EIPR1 SORBS1 CUX1 FAM53B DPP6 CAMK1D TNRC18 MGAT5B MARK4 NUDT7 ABLIM3 ATP2C2 CLCA1 SORCS2 INTS1 RIOK1 HPS1 SDK1 WWOX RASGEF1B TBC1D22B ENO3 SMURF1 CACNA1C ZNF704 ZC3H3 DIS3L2 CDR2L CDK8 HSDL1 FAM193A RALGPS1 ASTN2 DENND5A SHTN1 POLR1A CYP2F1 MYO7A L3MBTL1 NDUFA10 ANGPT4 PFKFB3 MEGF11 MACROD1 PRKCA CAPN5 MYH13 TBC1D9 LRP5 CCNK RBM33 MBTPS1 TRIB3 CTCF MTNR1A NT5M ITGAX PTPRN2 EXOC4 CFAP46 SYT9 LYRM4 WDR93 CLPB ULK2 COL26A1 NOS1 BIN3 TNFRSF13B CUX2 ACOX1 CSMD2 SLC44A3 WDR25 MSANTD4 RADIL PLCH2 BCAR3 NCK2 SLC39A11 STEAP3 TMEM11 TOM1L2 GJB7 EEF1AKMT1 ABCA4 NIBAN2 CAD MOCOS RAI1 ARHGAP26 FZD3 DAB1 TSPEAR TBXAS1 EXOC3 PEMT ADARB1 ANKS6 OTOF LAMB3 ZFP30 CHLSN CLEC16A SCN4A NLK JAZF1 LPCAT1 SLC5A10 ABL1

Column: 12864_2019_5880_MOESM8_ESM.xlsx-Sheet1-Unnamed_9
Genes (48): MED13L PEMT GTF2I ARHGEF17 PCOLCE NOTUM SPATA20 KIF3C FAM20A DNAH11 SDK1 TAF3 GJB7 HOXB1 ZFP30 TSPOAP1 NEDD4L CFAP46 TRAPPC4 TPT1 DES ENO3 INTS1 TRRAP WDR93 PCDHGC4 MPPED2 CD22 MMP28 HCST PDE6C CABP2 PGAP6 C8orf33 ABAT BIN1 PGA5 CCDC127 CDR2L PEX11A MXRA8 SCMH1 ATP1A1 EHD3 FMO4 TRIM3 AGO2 SLC6A3

Column: 12864_2019_5880_MOESM4_ESM.xlsx-Sheet1-Unnamed_7
Caption: located on pig chromosome regions. Differential methylation analysis revealed a total of 1352 and 1**4**  CpG sites significant at FDR < 5% and different in methylation level > 25% between Dupi and PiPP (XLSX 111 kb)
Genes (64): COQ8A GPER1 NECAB2 NKD2 CASS4 GSE1 TRAF4 PARVG MANF TRAK1 NUDT16L1 DGAT1 SELENOM FCN2 NFAT5 DFFB TRMT44 ZNF394 MIA3 SH2D4A C2CD3 TEDC2 ADGRF1 URB1 ZSCAN4 HMGCS2 EHD2 SERPINF1 RASGRF1 DRC3 SPC24 DNMBP SDHB PDILT SLC37A1 BAHCC1 SLX4 COTL1 ARHGAP27 SIPA1L3 IQGAP2 GTF2IRD1 OTOF PRKCG STK11IP CD6 GINS2 ZC3H3 SLC2A4RG BLK ZNF512B RGS12 WNT9B HAGH NUMA1 TAF3 GTF3C1 EMSY MTUS2 TNRC18 PKD1 NADK SLC22A12 APAF1

Column: 12864_2019_5880_MOESM4_ESM.xlsx-Sheet1-Unnamed_8
Genes (217): BMP1 KYAT1 PEPD HOXA10 MAP3K4 CAPN5 IFT88 FARS2 PLCH2 TRRAP RAB11FIP3 ANKRD55 MGMT CSMD2 MYOCD COL26A1 PHACTR1 ATPSCKMT ENOX1 TOM1L2 SDCCAG8 COL4A2 ITGB4 ATXN10 RASSF4 PEMT APCDD1L FDFT1 TERT CLEC16A ST3GAL3 HOXC4 TAFA5 ASB1 PKNOX1 IGFBP1 TBC1D9 TMC8 STX8 MEGF11 SLC16A1 ATXN1 TNFRSF19 EBF2 KCNH6 CFAP65 COG7 BAIAP2L1 FCN2 GRAP2 MTSS1 YTHDF1 ANGPT4 UVSSA PDCD1 DNAH11 AMZ1 RNF144A CHLSN ZC3H3 VPS13B TRAPPC6A REV1 AGAP1 CLRN3 NPHP4 MSANTD4 ARHGAP39 NUMB SMYD2 PUS7 NRG2 ARID1B IFT27 RAP1GAP2 TP73 FAM53B FASN DEGS1 TNRC18 PAN3 GPA33 SHISAL1 PRKN GSE1 VMP1 CROCC2 CACNB2 MTMR12 MYO7A MAPK7 RASGEF1B CTBP1 PTPRF SCN4A PLA2G2D SLC47A2 ANKFY1 WNT7B SPATA20 SOD2 SYNJ2 ABL1 NDUFA10 ADGRF3 SZT2 MBNL2 NTF3 VAV2 IKBKB NGEF SLC25A35 RANGAP1 MICU1 PRKCB MAD1L1 ULK2 RIN3 LRIG1 MYO15A ANKH PPARGC1B THAP4 TBX15 RADIL BCL11B WWOX FLT1 CLPB DENND5A PCBP3 CDH5 AFAP1L1 TRPM2 EXOC3 CFAP77 PPP2R2C ARMH1 SDK1 COL5A1 IQGAP2 ASPSCR1 DEAF1 PPP2R2B CRADD MYH14 FAM193A SOX8 MAP4K2 ZFP30 LPCAT1 DENND1A GPR156 SHANK2 MYO1D UBFD1 GLP1R HMGCS2 CDK8 PTPRN2 PAPLN TAF3 PARVB MYLK4 STMN3 ADAM12 ODF2L RXRA SLC39A11 GMDS TBC1D22A SLC44A3 PTGFRN WNK2 COL27A1 NXN BPIFA3 EEF1D CPA6 JAKMIP3 CERK FSTL4 MARK4 FXN CHST15 BCAR3 TOP1MT SYT1 SMG9 BMP6 IQCE LOXL2 BIN3 LYRM4 PHACTR3 SLC5A10 XYLT1 AOPEP SIPA1L3 TCF7 CARD11 SORCS2 AGO2 CLCA1 RAI1 NIBAN2 VAC14 EPN2 SFMBT2 GALNS ABO DPP6 CYP2F1 ABLIM3 TBXAS1 PNLIPRP3 ASTN2

Column: 12864_2019_5880_MOESM4_ESM.xlsx-Sheet1-Unnamed_9
Genes (63): PEMT ABCC6 SPATA20 HOXA10 HMGB2 TUBB4A NUMB RNF144A PDCD1 APAF1 PHACTR1 CROCC2 CKM TRIM3 SLC2A4RG PEX11A ASCC1 AGO2 OLIG1 CABP2 SLC6A3 APCDD1L RASSF4 CIITA GRK2 ABAT PUS7 MIOX SOD2 NECAB2 PPARD CDH5 LRRC45 RCVRN SLC25A35 DLL1 EHD3 RNF112 FCN2 PDE6C BLK TSPOAP1 C8orf33 IQGAP2 GTF2I DNAH11 RBM15B ZNF865 TEDC2 IDH3B TRRAP SPC24 AMER2 ZNF512B TUBGCP2 PNLIPRP3 INTS1 ZFP30 FMO4 SDK1 TAF3 MTUS2 FXN

Column: 12864_2019_5880_MOESM5_ESM.xlsx-Sheet1-Unnamed_7
Caption: vs PiNN located on pig chromosome regions. Differential methylation analysis revealed a total of 13**5**  CpG sites significant at FDR < 5% and different in methylation level > 25% between Dupi and PiNN (XLSX 123 kb)
Genes (52): OGFOD3 NUMA1 CUL7 GINS2 BLK RUSF1 PCDH12 ARHGAP27 BAHCC1 ZSCAN4 WDR45B AARS2 RASD1 ZNF394 DNMBP PCDHGB5 CACNA1I TRIM40 ARHGEF17 MATN4 CD6 EMSY COQ8A KCNG1 SRCIN1 PDILT GPER1 ZNF512B TMCC3 FCN2 SLC2A4RG COL17A1 SERPINF1 GSE1 VWF TEDC2 NADK NSUN2 D2HGDH GPRC5D JAKMIP3 MELTF GPRIN1 TPT1 ERMAP RTN4R NOM1 CDH1 SLC39A4 ADGRF1 MTHFSD MANF

Column: 12864_2019_5880_MOESM5_ESM.xlsx-Sheet1-Unnamed_8
Genes (228): ADGRG5 ULK2 UVSSA FAM3B PRKN ATXN10 PRKCB EHD3 ANKH MEGF11 KYAT1 CLEC16A FLT1 MYOCD MSI2 COPS3 CTTN FDFT1 ARHGEF10 EPN2 SZT2 SYT9 TRPM2 DIS3L2 ITGB4 UBE2O KIF5C MBNL2 OVCH2 AGO2 NT5M CFAP77 CSMD2 SLC38A10 MYLK4 DPP6 SMURF1 WARS1 SLX9 SOX8 ITPKB TIAM2 CYTH1 MYO3B RAB11FIP3 SORCS2 RALGPS1 ARHGAP39 MICU1 CBFA2T3 PPP1R3G UBFD1 ZNF395 NCAPG2 ST3GAL3 TREML2 RHBDD1 SHANK2 IKBKB CFAP65 TUBGCP3 TP53RK RIOK1 DEGS1 ZIC4 MOCOS PRKCA OTOF MBTPS1 RAB3GAP2 COG7 FASN LMTK1 ANKRD55 NPHP4 SLIT3 PAN3 INPP5D PLA2G2D AFAP1L1 ABCA13 ANGPT4 LONP2 CTCF EIF2AK1 ASB1 SORBS1 TMEM184A PDXK INTS1 EVL CAMK1D RIN3 ADA2 TMC8 JAKMIP3 ABCA4 TSPEAR TBCD CLDN19 PDE6D GMDS PCDHGC4 RNF157 PEMT LOXL2 FBXO25 RBM33 PKNOX1 RXRA NLK GSDMD WNT7B WDR25 MIPEP CARS2 VPS13B BRWD1 BMP6 CADPS CUL9 PTPRN2 NTF3 PHOX2A GNB1 SREBF2 DNAAF1 CLPB CRISPLD2 CTBP1 RASGEF1B WNK2 ZZEF1 ZNRF1 REV1 RAP2A ITGA9 FCN2 YTHDF1 ABO MYO15A COL4A2 GALNS SIPA1L2 BMP1 CACNA1C PAPLN ACTR3B GNA12 SOD2 DDX31 RASSF4 PPFIBP2 SYT1 CCDC85C AOPEP VAV2 ATP2C2 HSDL1 EXOC4 PAXIP1 CCNK CAMTA1 CARD11 WWOX MSANTD4 PTPRF TBC1D22B CUX2 C16orf89 COL27A1 CUX1 TMEM240 IFT27 MAD1L1 COL5A1 ANKS6 SH3BP2 CERK TOM1L2 PPP2R2C RANGAP1 STX8 ATPSCKMT SLC39A11 AGAP1 PIEZO1 MTPAP PHACTR3 NUDT7 TCF7 INPP5A TMEM11 STMN3 TP73 STEAP3 FAM110A TBCA TMCC3 ACOX1 C9 EFR3B ANTXR2 ADARB1 GSE1 SMYD2 RETREG3 FRYL SLC5A10 AGBL5 ASPSCR1 ELP4 BCL11B SHTN1 SDK1 TNFRSF13B AMZ1 JAZF1 FARS2 PTGFRN CROCC2 PARVB TCOF1 SUSD4 DNER VOPP1 L3MBTL1 WAPL

Column: 12864_2019_5880_MOESM5_ESM.xlsx-Sheet1-Unnamed_9
Genes (58): TMPRSS13 ZIC4 TRIM40 GSDMD CARD14 CABP2 SLC39A4 ERMAP KDM6B AGO2 ZNF512B MIPEP CROCC2 SLC2A4RG TPT1 RCVRN ELP6 ABCC6 MIOX SKI TMEM240 TEDC2 CRNN RBM15B PCDHGB5 OTOF SMCO4 FCN2 AGBL5 ARHGEF17 LRRC45 ATP1A1 NEURL1B IDH3B PIK3C2B KIF3C SOD2 GNB1 NEDD4L TMEM184A FAM110A PGA5 CADPS NRSN2 RASSF4 OLIG1 RASD1 BIN1 MED13L FAM20A COPS7B HCST CD22 KCNG1 SP6 GPRC5D RNF112 BLK

Column: 12864_2019_5880_MOESM3_ESM.xlsx-Sheet1-Unnamed_7
Caption: plots were generated to show the distribution of differentially methylated CpGs sites among all 4**3**  CpG sites significant at FDR < 5% and different in methylation level > 25% between Dupi and Duroc (XLSX 108 kb)
Genes (43): C22orf23 CDHR5 TYRO3 CCAR2 ADGRF1 MTHFSD DNMBP PLEKHG1 CCDC85A SLC37A1 CDH5 WDR45B COTL1 UNC45A COMMD6 LONRF2 MTCL2 PRDM5 OTOF PIGT ATP1A1 SLC22A12 ARHGEF17 TRIM40 BEST4 CNGB1 CFAP46 TNRC18 MYLK PKD1 ARHGAP27 ABAT SSBP4 MIA3 NADSYN1 EMSY SCARF2 FCN2 NECAB2 SLIT2 MEN1 ITIH5 TMEM41B

Column: 12864_2019_5880_MOESM3_ESM.xlsx-Sheet1-Unnamed_8
Genes (200): WIPI2 GTSE1 TSPAN9 PKNOX1 RGMA HROB TRPM2 ARHGEF7 ATP2C2 CFAP65 ASAP1 CLDN4 ABCA13 BIN3 HACE1 PCBP3 WWOX CACNA1I CEP72 FAM193A DDX31 KYAT1 TMCC3 TNNT1 YME1L1 LPIN1 GALNS PCDHGC4 OTOF ST8SIA5 ADAM17 GAK SYT9 RBFOX3 SNX29 NPAS2 KRT14 CARS1 IGSF3 EXT1 NALCN SGCG IGFBP1 PTPRF NSG1 ADA2 TRIM3 FASN GJB7 KANK4 RNF157 ACTN1 MYLK NTF3 GABBR2 SLC39A11 DENND5A BMP1 AGAP1 ANTXR2 SLC67A1 NCK2 SDCCAG8 AGO2 FBXL18 FGGY MYLK4 TCOF1 TIAM2 PXDC1 NSD2 ABO TRIM21 MSI2 FCN2 EYA3 NAP1L4 PDCD1 GMDS FBH1 VCAN SLC38A10 PRPSAP1 TCF15 GPR156 WNK2 TUBGCP3 ZBTB2 EDN2 UGT8 PPP1R3G SLC16A3 MGMT SOD2 SORCS2 UVSSA DOC2B PRIM2 TP73 AXIN2 ANKS6 MTHFSD PAPLN BAZ1A CLPB GNA12 SLC47A2 ARMH1 SLC38A8 ODF2L CUL9 CDK8 TRABD2B TAF3 AIG1 SHANK2 MYOCD SLC5A10 VAV2 SLC22A23 PALM2AKAP2 PIEZO1 NKD1 ST3GAL3 DPP6 PPFIBP2 KCNQ1 TGFBR3 NCAPG2 CROCC2 FARS2 RIN3 ZFP30 MBP CAMTA1 FAM53B HIPK2 CHLSN UBE2D4 CAD MFSD2B NIPAL3 ANKS3 RXRA GFRA1 IKBKB GPA33 CHD3 DPCD CACNA1C SORBS1 ANKIB1 RANGAP1 MYO3B FANCA HDAC4 KIF26B RGS12 CAPN5 RADIL ADAMTS3 RAP1GAP2 NARS2 COLEC11 CBY2 LMTK1 LONP2 STK32B DNAAF1 NSF ABCA4 SAMHD1 CREB5 GSDMD RPTOR RASSF4 ULK2 PTPRN2 TBC1D9 DGKI ASPSCR1 PNLIPRP3 SUN1 FSTL4 TNFRSF19 ADCY3 CLRN3 WNT7B ANKH ITGB4 METRNL IFT88 ZCCHC14 UBE2O DIS3L2 SMOC2 TP53RK ADAMTS7 EHMT2 MICAL3

Column: 12864_2019_5880_MOESM3_ESM.xlsx-Sheet1-Unnamed_9
Genes (51): PNLIPRP3 CFAP46 CABP2 RASSF4 ZFP30 SLC16A3 MAP4K2 COMMD6 SLC67A1 NECAB2 TDRD15 ADAMTS7 NAP1L4 TSPOAP1 IGFBP4 SOD2 IPO13 IGSF3 IRF7 PRDM5 BAZ1A TCF15 SMCO4 CCR6 PDCD1 PHACTR1 PITX3 SPTB TRIM21 GJB7 RGS12 DPYSL3 LONRF2 CBFA2T3 MASP2 CROCC2 TRIM40 SZT2 KRTAP3-1 CEP68 GSDMD FCN2 TNRC6C SLC2A5 LRRC45 LRRC3 METRNL ABCC6 DMBT1 ARHGEF17 AGO2

Column: 12864_2019_5880_MOESM6_ESM.xlsx-Sheet1-Unnamed_7
Caption: Differential methylation analysis revealed a total of 227**6**  CpG sites significant at FDR < 5% and different in methylation level > 25% between Duroc and PiNN (XLSX 180 kb)
Genes (88): TMEM61 ZSCAN4 RUSF1 AP2A2 COMMD6 BAHCC1 PCP4 AP2A1 FRMD8 GTF2IRD1 NUP214 PIGT CD6 BRAP PGM1 ABCA1 WDR81 MIA3 WDR45B MELTF GRIN2C SERHL2 TMCC3 CDH1 TEDC2 TM4SF5 TTC21A GSE1 CCDC85A CLRN3 CNDP2 NUMA1 LMTK3 AARS2 KRT40 SHANK2 URB1 KCNG1 TMPPE SLC39A4 FCN2 MTCL2 C2CD3 TRIM66 NOM1 ZNF512B ABCC3 LNX2 SLC37A1 BLK ZNF24 NADK ANKLE2 ATP1A1 PCDH12 CBY2 COQ8A GINS2 CDH5 PRDM5 NSUN2 RNH1 MYH4 BCL2L1 TNRC18 KIRREL3 MYLK ZNF394 HAGH GPRIN1 SLC18A1 NTRK2 TMEM41B KSR2 FUBP3 PTPRE PADI2 ADRB3 SLC2A4RG ADAMTSL2 FCSK TPT1 BOK NADSYN1 STK11IP COTL1 GPER1 PDILT

Column: 12864_2019_5880_MOESM6_ESM.xlsx-Sheet1-Unnamed_8
Caption: Differential methylation analysis revealed a total of 227**6**  CpG sites significant at FDR < 5% and different in methylation level > 25% between Duroc and PiNN (XLSX 180 kb)
Genes (333): MGAT5B DIP2C CNTNAP2 PRKN C16orf89 RAB11FIP3 HSDL1 ATP2C2 PLEKHM1 IGFBP2 POLR1A EHMT2 ITGA9 CUX1 NT5M LRSAM1 LAMC2 STEAP3 MTIF3 WIPI2 PAN3 BAZ1A GSE1 TCF7 PCBP3 RXRA ANGPT4 METRNL EVL FLT1 PTPRN2 ZNF444 MOCOS GPA33 CFAP46 KLHL26 RIN3 SLX9 ALDH1L1 KSR1 TMCC3 NXN FAM193A AMZ1 RGMA KNDC1 WNT7B PDE4D YME1L1 DPP6 ADGRG5 SLC67A1 GAK NUDT7 EXOC6B PDE6D ATXN10 MYOCD CACNA1I TIAM2 CAPN5 EXT1 ANKH DIS3L2 LPIN1 CFAP65 BCAR3 JAZF1 PDXK FNBP1 CSMD2 PLA2G2D FBXL18 GALNS ARHGEF10 ABCA4 IQCE CLMN DPCD MTPAP FBXO44 DENND5A APCDD1L MACROD1 ST8SIA5 ARHGAP21 LOXL2 TAF3 CTTN ASB18 LMTK1 ARSB KLHL29 ADAM17 OVCH2 KRT7 ITGAX ACTR3B MYH14 CCNK ULK2 SLIT3 SLC47A2 KCTD16 ARRB1 CADPS TRIM21 EYA3 TRIP13 SMURF1 DEDD VWCE SLC16A3 RPTOR RANGAP1 PTPRF KCNJ6 RADIL ARID1B TRPM2 L3MBTL1 CLRN3 EPN2 SIPA1L2 IFT27 SDK1 PITX2 FGGY ELP4 CRMP1 MAP3K4 MAD1L1 IGFBP1 SZT2 VAV2 SLC49A4 PRPSAP1 MGMT CTBP1 ANKS3 PTGFRN PLCD3 MAPRE2 NSD2 AGAP1 TRABD2B KATNB1 STMN3 MAPK7 OTOF SLC5A10 HROB MYLK PKNOX2 FAM53B TOM1L2 SLC38A10 UVSSA WWOX TLE5 ZNRF1 PAXIP1 MYH13 BIN3 RASGEF1B TSPEAR SORCS2 SHANK2 TTC7A TMC8 TBC1D22B RNFT2 CLDN19 LRP5 TBC1D9 HACE1 YTHDF1 ARMH1 RGS12 CTCF IGSF3 FSTL4 ANKRD55 ZFYVE28 CUX2 SH3RF2 KIF26B PAPLN VPS13B CEP104 SYT9 NMNAT2 IP6K3 UBE2D4 MEGF11 DPYSL3 AIG1 ADCY1 SDC3 SLC45A4 DNAAF1 NIPAL3 TBCD SORBS1 FANCA LARP4B POU6F2 MOB2 ZBTB2 ODF2L TRIM3 SMG9 BAIAP2L1 NAA60 MIPEP RETREG3 SMYD2 TNFRSF13B RALGPS1 MYH3 C9 PAXBP1 FARS2 AXIN2 FAM110A EIF2AK1 ERRFI1 TMEM11 VSTM2B MICU1 KANK4 COX10 HOXC4 PEMT RBM33 AFAP1L1 DNER AGO2 CLDN4 COL5A1 CERK ANKIB1 CAMTA1 ZFP30 MFGE8 REV3L NSG1 RAI1 SYNDIG1 REV1 BRWD1 EXOC4 RAP2A NSF CARS1 MBNL2 PKNOX1 CBFB MYO3B CHST15 LPIN2 SLC38A8 KCNQ1 SMOC2 BPIFA3 NAP1L4 ATPSCKMT SOX8 NCAPG2 TBC1D22A NKD1 AGBL5 MYO15A LYRM4 GTSE1 PPP2R2C RASSF4 SHTN1 SLC22A23 NFAM1 ZNF395 BCL11B COG7 PPFIBP2 IKBKB NLK ANKFY1 ADARB1 SUMF2 VCAN TRIB3 ENOPH1 PHACTR3 ABO STK24 ASB1 CLPB PRIM2 PALM2AKAP2 KIF5C PARVB SOCS7 RHBDD1 ITPR3 AOPEP PXDN KNCN FAM3B MSANTD4 COL27A1 UBASH3A CDK8 MBTPS1 CCDC85C RREB1 CEP72 EBF2 SUSD4 PALD1 PPP1R16B AIFM2 FNDC3B NPAS2 EEF1D ADAMTS3 ST3GAL3 COL4A2 ASIC2 DAB1 DDX20 WDR25 CFAP77 PHOX2A

Column: 12864_2019_5880_MOESM6_ESM.xlsx-Sheet1-Unnamed_9
Caption: Differential methylation analysis revealed a total of 227**6**  CpG sites significant at FDR < 5% and different in methylation level > 25% between Duroc and PiNN (XLSX 180 kb)
Genes (102): ZFP30 CRNN SPNS3 FAM110A PRDM5 AGO2 CCT8L2 SLC39A4 TPT1 CPXM2 KCNG1 KIF3C SLC16A3 KRTAP3-1 ASAP2 TRIM21 PRDM12 RASSF4 AMBP PIK3C2B APCDD1L ATP1A1 RNF112 TNRC6C IDH3B SPTB TSPOAP1 SZT2 DNAJC25 RGS12 TLE5 PRDX6 ABCC6 TDRD6 SSC5D PCP4 OTOF BCL2L1 INAVA ADPRHL1 KDM6B MPRIP COMMD6 BIN1 CHMP1A TEDC2 PGM1 RXRA C16orf86 TMPPE MASP2 FCN2 ZNF444 MED13L DPYSL3 HMGB2 FBXO44 ZNF512B AGBL5 VMO1 PKNOX1 MS4A2 IPO13 SLC2A4RG PGA5 BRD3 CAPG GTF2I WDR81 ADRB3 IGFBP4 PRR35 BRAP NTAN1 FAM20A MIOX ZNF24 NAP1L4 SYCE1 NEUROG1 SLC67A1 BOK METRNL PRRT1 MIPEP BAZ1A DEDD CADPS RCVRN CFAP46 MMP28 IGSF3 CHRM4 HCST TDRD15 CD22 FRMD8 TMPRSS13 BLK OLIG1 COPS7B TDP1

Column: 12864_2019_5880_MOESM9_ESM.xlsx-Sheet2-Unnamed_11; 12864_2019_5880_MOESM9_ESM.xlsx-Sheet2-Unnamed_20
Caption: and the TSS of these genes is shown in column ‘dist_to_feature’ in Additional file **9**  CpGs differently methylated between Duroc and PiNN and the transcripts close to these CpGs (XLSX 27 kb)
Genes (44): PIP4K2B SRRM1 SLC2A4RG ZNF740 DNAJC5 ATR COMMD6 RXRA OSBPL2 ZNF24 IDH3B DHX8 PCBP1 DEDD CTSD NPEPL1 PLEKHM2 YKT6 DLK1 GORASP1 MPRIP OPALIN UBE2D4 PER1 INTS1 TMCC3 HMGB2 CDC25B BCL2L1 NUDT7 SIX2 MED13L OPTN ZNRF1 VPS28 ATP11A LRP10 AMBP ADRM1 RANGAP1 IPO13 TNRC6C KTN1 CLCN1

Column: 12864_2019_5880_MOESM7_ESM.xlsx-Sheet1-Unnamed_7
Caption: Differential methylation analysis revealed a total of 22**7**  CpG sites significant at FDR < 5% and different in methylation level > 25% between Duroc and PiPP (XLSX 179 kb)
Genes (93): ZNF512B BAHCC1 NUP214 LLGL1 SLC37A1 TEDC2 ZSCAN4 WDR81 MANF MINK1 RRP1B ENDOV SELENOM URB1 TAF3 COQ8A PCF11 CRB2 RELB PIGT PTPRE ANKLE2 CCDC85A RTN2 PRDM5 ADAMTSL2 CASS4 MTUS2 TNRC18 MCM4 NTRK2 MST1 SHANK2 SDHB TRAF4 FCN2 RGS12 IQGAP2 SLC25A1 GINS2 CD6 LNX2 PGM1 NUDT16L1 PADI2 STK11IP ZC3H3 C2CD3 TBX2 PDILT GSE1 BLK HAGH FRMD8 SLIT2 DLG4 ALG12 SLX4 GTF3C1 SLC2A4RG NADSYN1 MAD1L1 NAALADL1 KIRREL3 ASPM RASGRF1 MIEF2 NUMA1 ATP1A1 HMCN2 AP2A2 TRMT44 PRKCG DRC3 DENND2B HECTD3 COTL1 SEC14L5 ZNF394 NADK SIPA1L3 MTHFSD CHRNA4 DGAT1 GPER1 SERHL2 HOXA10 NFAT5 CDH5 SLC39A4 CBY2 WDR45B RNH1

Column: 12864_2019_5880_MOESM7_ESM.xlsx-Sheet1-Unnamed_8
Caption: Differential methylation analysis revealed a total of 22**7**  CpG sites significant at FDR < 5% and different in methylation level > 25% between Duroc and PiPP (XLSX 179 kb)
Genes (328): DPYSL3 MYO15A PTPRD ABO TAFA5 RANGAP1 KRT14 SPTAN1 NRG2 RGMA TNRC18 TBC1D22A SSBP3 IGFBP1 SCN4A TYRO3 LPIN1 ABCA4 AOPEP SOCS7 CHLSN LYRM4 PARVB MTSS1 AMZ1 ATXN10 RPS6KA2 NALCN NGEF MAD1L1 RREB1 PCDH15 PLCH2 COL23A1 WNT7B COL26A1 MYH14 COL27A1 CDH5 PAPLN MAP3K4 NCK2 IGFBP2 ENO3 SHANK2 ANKS6 PAXBP1 PRKN CLDN4 EPN2 SYT9 SLC45A4 CACNA1C TRMT6 TOP1MT SMYD2 UBE2D4 SIPA1L3 GLP1R TMOD1 ATP2C2 ZBTB2 CLPB CREB1 PCBP3 RAI1 SLC22A23 SLC38A10 NPHP4 MTIF3 KATNB1 VPS13B PEMT EEF1D USP7 BMP1 ANO1 ADAM17 CLEC16A PPP2R2C ZFYVE28 NAT10 CYP2F1 CHST15 NUBP2 CACNA1I TCF7 NLK PAXIP1 SLC5A10 CLCA1 TCOF1 RAPGEF4 YTHDF1 PHACTR3 SFMBT2 ANTXR2 CMIP SLC6A3 CPA6 CYBC1 CAD SYNJ2 TALDO1 KSR1 TAB2 PHACTR1 ABLIM3 TBC1D9 AXIN2 GPA33 BPIFA3 PTPRN2 HOXC4 PITX2 NXN ANKFY1 MYO3B MALRD1 LPIN2 ST3GAL3 LAMB3 DNAAF1 FARS2 LARP4B SLC16A1 LOXL2 ARRB1 KCNH6 CTBP1 ODF2L ANKH CARS1 RBFOX3 ST8SIA5 PAN3 PKNOX1 IQCE MICAL3 RAB11FIP3 DGKI NIBAN2 COG7 NSG1 AGAP1 NSD2 SPATA20 MEGF11 SLC16A3 FGGY NAP1L4 DCHS2 NCAPG2 LAMC2 ADA2 GSE1 AFAP1L1 ARHGAP26 RGS12 MED15 MACROD1 ENOX1 PXDN MIPEP TRAPPC6A BRSK2 MAPK7 SLC67A1 PLA2G2D KLHL29 AIG1 KCNQ1 HPS1 ADCY1 EHMT2 EDN2 FANCA TCF7L2 WIPI2 DPP6 SLC38A8 XYLT1 FAM3B PEPD ZNF704 TMC8 HDAC4 LPCAT1 EHD3 EXT1 GJB7 TRIM66 LMTK1 IFT88 WWOX CUX1 SH3RF2 SDK1 ZYX FAM193A BNC2 ARHGAP39 ZC3H3 HACE1 EXOC2 ASB1 MBTPS1 CLRN3 ASAP1 RPTOR APCDD1L BAIAP2L1 TGFBR3 NIPAL3 DPCD ARMH1 RXRA FSTL4 REV1 ARID1B TOM1L2 GAK JAZF1 UBASH3A SIM1 METRNL PIP5K1B ASTN2 SHISAL1 KANK4 TMCC3 TUBGCP3 PTPRF FLT1 MCF2L ASAP2 PALM2AKAP2 ANKRD55 ADAMTS3 ATPSCKMT SZT2 CERK PTGFRN ADCY3 COL4A2 ARHGAP22 CACNB2 SOX8 EYA3 IGSF3 SORBS1 GDPD5 MYO7A AGO2 HSDL1 NPLOC4 PRPSAP1 JAKMIP1 MGMT UVSSA ATP9A CACNG4 CEP72 GABBR2 TP73 DENND1A CFAP65 TRPM2 VAV2 MYO1B PAPSS2 GRAP2 ANO3 ANKIB1 ANKS3 MSANTD4 TRIM3 ZFP30 IFT27 STMN3 TRABD2B ELAVL3 SORCS2 PLCD3 GALNS SDC3 MARK4 CFAP77 CDR2L RAP1GAP2 REV3L HIPK2 IQGAP2 DNAH11 COL5A1 CCNK ABL1 TERT FNBP1 NDUFA10 ULK2 PCID2 KRT7 ZC3H7B TIAM2 BCAR3 BCL11B MICU1 PAIP2 TBKBP1 TP53RK UBFD1 PLEKHM1 FBXL18 SLC25A35 NOL4L FAM110A ANGPT4 PTPRE TRRAP IKBKB TRIM21 SMG9 STK32B MPPED2 CAPN5 KYAT1 NUBP1

Column: 12864_2019_5880_MOESM7_ESM.xlsx-Sheet1-Unnamed_9
Caption: Differential methylation analysis revealed a total of 22**7**  CpG sites significant at FDR < 5% and different in methylation level > 25% between Duroc and PiPP (XLSX 179 kb)
Genes (94): METRNL RTN2 SZT2 DLL1 RBM15B SLC2A4RG FCN2 MASP2 AMER2 NAP1L4 PCF11 C8orf33 RUSC1 RNF112 PIRT GJB7 SPATA20 MIOX PRDM5 SPTB ASCC1 MTUS2 OR51Q1 IQGAP2 PAPSS2 CIITA RCVRN MN1 TRRAP KDM6B PGM1 ZNF865 RXRA PEMT ZNF512B IPO13 PRDM12 FAM110A TAS2R41 IDH3B CDR2L PDE6C SDK1 SAC3D1 CDH5 ZFP30 IGSF3 TAB2 ENO3 SLC16A3 ABAT SLC25A1 OLIG1 CABP2 NGEF FRMD8 TRMT6 ABO EHD3 SLC39A4 RNF123 KRT32 CCT8L2 TMPRSS13 SLC6A3 TRIM21 TEDC2 PCDHGC4 CKM WDR81 HOXA10 TAF3 BCR POLR1F PEX11A CEP68 AGO2 DNAH11 FMO4 MPPED2 NEDD4L BLK INTS1 APCDD1L SH2B1 PRKAR1B SLC25A35 HMGB2 TRIM3 RGS12 SLC67A1 TDRD15 KRTAP3-1 DNAJC25
